Paper: PMC7805078
Gene lists read by software from the paper's tables and supplementary files (Rummagene). Names were converted to human gene symbols, whatever the organism studied; row order is not kept.

Column: 12931_2020_Article_1609.nxml--Marker
Caption: sorted T lymphocytes isolated from peripheral blood were performed using antibodies listed in Table **1**  Flow cytometry antibodiesCD2CD4CD8CD25IFN-γIL-4IL-17AFixable viability stain 700
Genes (5): CD2, CD4, CD8A, IL17A, IL4
